Paper: PMC12815524
Source: Rummagene, which extracts columns of genes from supplementary tables. Genes are given as human symbols even where the study used another organism, and not in the table's order.

Column: cm9-139-222.nxml-Table_2-Receptor
Genes (5): NPY, EGFR, SST, NTSR1, MC1R
